Gene lists read by software from the paper's tables and supplementary files (Rummagene). Names were converted to human gene symbols, whatever the organism studied; row order is not kept.

Genes (10): SQSTM1, ATG5, RICTOR, ATG4A, MAP1LC3B, GAPDH, PEA15, BAG3, RPS6KB1, HSP90AB1
Column: main.nxml-Table_1-Gene

Paper: PMC11226846
